Paper: PMC10806268 (part 74 of 167)
Source: Rummagene, which extracts columns of genes from supplementary tables. Genes are given as human symbols even where the study used another organism, and not in the table's order.

Column: mmc5.xlsx-h_all_v2022_1_Hs_symbols-Unnamed_208
Genes (905): ABCA2, ABCC8, ACACA, ACAT1, ACAT2, ACE, ACHE, ACKR1, ACLY, ACTB, ACTBL2, ACTL6B, ACVR1B, ACVR1C, ADAM9, ADAMTS4, ADGRL4, ADGRV1, ADRA2B, AGO3, AJUBA, AK7, AKAP6, AKT1, ALDH6A1, ALDH8A1, ALDOA, ALOX15, AMN1, AMOTL1, ANG, ANGPTL4, ANKIB1, ANKRD54, ANLN, ANXA4, AP1S3, APBB1, APC, APOBEC3C, APOE, APPL1, AQP2, ARC, ARG1, ARG2, ARHGAP5, ARHGEF16, ARID2, ARL3, ASAH2, ASB10, ASH1L, ASPM, ATAD5, ATF2, ATF6B, ATG4B, ATP12A, ATP13A2, ATP1B3, ATP2A2, ATP2B2, ATP2B4, ATP5ME, ATP5PF, ATP6V0A1, ATP6V0D2, ATP6V1G2, ATP8A2, AURKA, AURKB, B2M, B3GALT6, BAAT, BAG3, BAG5, BAIAP2, BAK1, BBS4, BICD2, BIK, BIN1, BIRC5, BLOC1S3, BLOC1S6, BMP8A, BMPR2, BORCS6, BRCA1, C5, C5AR1, C9orf72, CABP1, CACNA1H, CADM1, CALM3, CAMK1, CAPN3, CASP1, CASP2, CASP5, CASR, CAV2, CBLB, CBLN1, CCDC88A, CCL1, CCL14, CCL20, CCL22, CCL4, CCL5, CCN1, CCNA2, CCNK, CD274, CD4, CD40LG, CD81, CDC20, CDC25C, CDC50A, CDC73, CDCA8, CDK16, CDT1, CELSR1, CEMIP, CENPN, CEP131, CHD7, CHORDC1, CHST6, CLASP2, CLDN17, CLIC5, CLRN2, CNKSR3, CNR1, CNTN2, COBL, COL19A1, COL27A1, COPS9, COQ10A, CP, CPEB1, CPNE1, CPNE6, CPS1, CPT1B, CPT2, CR2, CREB1, CRYAA, CSF1, CSF2, CSNK1A1, CSNK1D, CSNK2B, CST9, CST9L, CTH, CTNNA1, CTNNB1, CTNND2, CTSH, CX3CR1, CXCR2, CYB5B, CYB5R1, CYBB, CYP19A1, CYP27B1, CYP2J2, CYSLTR2, CYTH2, DAB2IP, DACH1, DAND5, DAZL, DBH, DBN1, DDIT3, DDR2, DDX5, DDX56, DEFB1, DENND1A, DHX36, DKK1, DLG1, DLG4, DLX1, DLX2, DMXL2, DNAH5, DNAJC11, DNM2, DOCK6, DPH3, DRD3, DRD5, DST, DTNBP1, DTX3L, DUSP16, DVL2, DYNLL2, DYNLT5, DYRK1A, DYRK3, ECE1, ECH1, ECT2, EDN1, EEF1A2, EGLN2, EGR1, EGR2, EHF, EIF2B4, EIF6, ELAVL4, ENOPH1, ENPP1, ENPP2, EPHA3, EPPIN, ERBB3, EREG, ERG, ESR1, ETHE1, EXOC2, EXOSC2, EXOSC5, EXT2, F2R, F2RL1, FABP3, FANCC, FANCG, FANCM, FAS, FBXO5, FBXO7, FEZ1, FGD1, FGF20, FGF6, FGF8, FGFR2, FGFR4, FGG, FHOD1, FIGNL1, FLCN, FLNA, FNIP1, FNTA, FOS, FOXA2, FOXC1, FOXO4, FOXP3, FPR3, FSIP2, FTO, FUCA2, FURIN, GABRA6, GALK1, GALNT3, GAS1, GBP2, GCG, GEMIN7, GFRA1, GHR, GIT1, GJD4, GLI1, GLRA3, GLUD2, GNB1, GNG12, GOLGA4, GPAT3, GPD2, GPER1, GPR27, GPR55, GPX1, GRIN1, GRIN2B, GRIPAP1, GRM4, GRN, GSC, GSK3A, GSTA1, GUCA1B, GUCY2F, GUSB, GYS1, H1-8, H2AC4, H2BC13, H2BC17, H2BC3, H3-3A, H3C4, H3C8, H4C14, HACD2, HBEGF, HCRT, HDAC1, HDAC9, HDGFL3, HECW2, HEMK2, HIF1A, HIPK1, HJV, HLA-DQA1, HLA-DQB1, HLA-DRB1, HM13, HMGB1, HNMT, HNRNPD, HNRNPH1, HOXA13, HOXD13, HPN, HRAS, HRH2, HSD17B12, HSD17B4, HTR2A, HYAL2, HYCC1, ICOSLG, IFNA16, IFNA6, IFT74, IGF1, IL12A, IL12B, IL1B, IL2, IL20RA, IL23A, IL23R, IL2RA, IL34, IL3RA, IL4, IL6, IL6ST, INPP5E, INS, INSIG2, INSR, IPO5, IRS1, ITGA11, ITGA2, ITGB2, ITPR2, JAGN1, JAK2, JAM2, KASH5, KAT2B, KBTBD7, KCNE5, KCNH1, KCNIP2, KCNJ5, KCNJ9, KCNMA1, KDM4D, KDR, KIF13A, KIF18B, KIF19, KIF21B, KIF23, KIF2A, KIT, KLB, KLHL21, KLHL5, KLRB1, KMT2B, KPNA3, KRI1, KRT16, KRTAP10-11, LAMA2, LAP3, LARP7, LCN15, LCN2, LDB1, LDHC, LEF1, LHB, LHX1, LIG4, LIME1, LIPG, LLGL1, LMBRD1, LMNB1, LMX1A, LPAR3, LRP4, LRP5, LRRC4B, LRRC52, LRTM2, LSG1, LSM11, LTB4R2, LTF, LY9, LZTFL1, MAGEE1, MAGT1, MAP1A, MAP1LC3A, MAP2, MAP2K7, MAPK13, MAPK14, MARCHF7, MARK2, MAVS, MC1R, MCPH1, MDGA1, MECP2, MED1, MED11, MEIS2, MEN1, MEOX2, METTL13, METTL16, MGME1, MGMT, MICAL3, MLST8, MMP12, MMP9, MNAT1, MOCS1, MOV10L1, MRPL16, MRPL18, MRPL46, MSH6, MSTN, MT-CO1, MT1B, MTCL2, MTMR4, MTMR6, MTOR, MYB, MYL4, MYLK, MYO5A, MYO6, MYOM1, NAA25, NAPEPLD, NBEA, NCAPH, NCBP2, NCK1, NCOA3, NCOR1, NDC1, NDST1, NDST3, NEB, NECTIN1, NEGR1, NEK11, NEK2, NFKBIA, NFYB, NGF, NKX2-5, NKX6-1, NLGN1, NLRX1, NME1, NME7, NMUR1, NOTCH1, NOTCH2, NPC1, NPPA, NPTN, NR1H4, NR2F6, NR4A1, NR5A2, NRAS, NRBP2, NRG1, NRP1, NSMCE1, NTF3, NUCKS1, NUDT2, NUP160, NXF3, OBP2B, OBSCN, OBSL1, OOEP, OPRD1, OR10H5, OR10S1, OR2W3, OR4K15, OR52E8, OR5J2, OR5T1, OR8B4, OR8K5, OTOP1, P2RX7, P2RY6, P3H1, P3H2, PA2G4, PACSIN3, PAK1, PAK3, PALLD, PALS1, PARD6G, PARG, PARK7, PAX5, PCDH12, PCSK1, PDE4D, PDE5A, PDGFB, PDK1, PDK4, PDS5A, PDZD2, PECAM1, PEF1, PHACTR1, PHKA2, PHLDA3, PHLPP2, PI16, PI3, PI4KA, PIGB, PIK3C3, PIK3CB, PIK3CG, PIK3R3, PIK3R6, PINK1, PITPNM1, PKD1, PKHD1, PLA2G10, PLA2G1B, PLAG1, PLEC, PLEK2, PLK1, PLOD3, PLPPR1, PLRG1, PLSCR1, PLXNA1, PLXNA2, PML, POFUT3, POLR2F, POM121L2, PPARA, PPARGC1B, PPCDC, PPM1H, PPP1R15A, PPP1R9B, PPP2R5C, PPP2R5D, PPP3CA, PPP3R1, PRAME, PRAMEF9, PRAP1, PREPL, PRICKLE2, PRKAA2, PRKACA, PRKACG, PRKCB, PRKD2, PRKDC, PRKG2, PRNP, PROKR1, PRX, PSD, PSEN1, PSENEN, PSMA6, PSMA8, PSMB6, PTBP1, PTGER4, PTGS2, PTK2B, PTN, PTPRC, PTPRM, PTPRZ1, PVRIG, RAB11B, RAB13, RAB14, RAB1A, RAB21, RAB26, RAB39A, RAB3B, RAB5B, RAB7B, RAC3, RAD23A, RAD51, RAG2, RAP1B, RAP1GAP, RARG, RASGRP3, RBBP8, RBL2, RBM38, RC3H2, RECK, RELA, RFC4, RGCC, RGPD2, RHOD, RIMS1, RIMS2, RINT1, RNF112, RNF139, RNF168, RNF40, RNF8, ROCK1, RPL21, RPL7, RPL7L1, RPN1, RPS19, RPS6KL1, RPS8, RRAGD, RRM2, RTN4R, RYBP, S100A9, SACS, SAMD4B, SAMM50, SAP30L, SASH1, SBNO2, SCAF8, SCFD1, SCG2, SCIN, SCN1B, SDC3, SDHAF3, SEMA3B, SENP3, SERP1, SERPINB2, SERPINB8, SERPINE2, SERPINI1, SET, SETD3, SETMAR, SF3B3, SF3B5, SGK3, SH3PXD2B, SHC1, SHCBP1L, SHROOM3, SIRPG, SIRT2, SIRT4, SLC10A5, SLC11A1, SLC12A2, SLC15A2, SLC15A5, SLC16A1, SLC1A1, SLC1A2, SLC22A4, SLC25A31, SLC26A6, SLC27A1, SLC30A7, SLC35A3, SLC38A1, SLC41A1, SLC44A2, SLC4A2, SLC4A4, SLC4A8, SLC6A13, SLC6A15, SLC7A14, SLC7A5, SLC8A1, SLC8A3, SLC8B1, SLC9A1, SLC9A2, SLFN11, SLITRK3, SLPI, SMAD3, SMAD7, SMARCAD1, SMARCD3, SMC5, SMURF1, SMURF2, SNAPIN, SNRPD1, SNX1, SNX2, SNX9, SOCS5, SOD1, SOD2, SORD, SOX11, SOX12, SPAG6, SPDL1, SPRED2, SPTB, SPTBN4, SRC, SREBF1, SRP19, SRPX2, SRSF3, SSNA1, ST3GAL2, STAB1, STAT1, STAT5B, STC1, STK4, STRC, STX4, STXBP1, SULF2, SULT4A1, SUN2, SVOPL, SYCP1, SYK, SYNGAP1, SYT10, SYT12, SYT7, TAAR1, TADA2B, TAF5, TBATA, TBC1D10C, TBC1D5, TBC1D8B, TBX2, TBX5, TEFM, TEKT4, TEX101, TFDP3, TFIP11, TGFA, TGFB1, TGFB2, TGFB3, TGFBR3, TKT, TLR8, TMED4, TMEM179B, TMEM192, TMEM65, TMEM87B, TMPO, TMUB2, TNF, TNFAIP3, TNFRSF10C, TNFSF13, TNFSF8, TNIP2, TNKS, TNNI3, TP53BP1, TP53INP2, TPGS1, TRAF5, TRAF6, TRAPPC12, TRAPPC6A, TRIM21, TRIM32, TRIM54, TRIM72, TRPC7, TRPM2, TRPM4, TRPM6, TRRAP, TSSK4, TTC21B, TTR, TTYH1, TUBA1A, TUBGCP4, TUBGCP5, TWIST1, TXLNG, TYROBP, UBASH3B, UBE2D3, UBE2S, UBR4, UFL1, UGT1A4, UGT3A2, ULK2, USB1, USP19, VDAC1, VDR, VEGFA, VEGFC, VMP1, WASF1, WDPCP, WDR1, WNK4, WNT10B, WNT5A, WSB2, XDH, XRCC5, XRCC6, YJU2, YWHAZ, ZBTB35, ZC3H12A, ZC3H12D, ZCWPW1, ZDHHC9, ZFAND2A, ZFP36L1, ZMIZ1, ZNF483, ZNF560, ZNF580, ZNF721, ZNF808, ZNRF4, ZSWIM8, ZWILCH

Column: mmc5.xlsx-h_all_v2022_1_Hs_symbols-Unnamed_209
Genes (913): A3GALT2, AANAT, ABCA3, ABCC3, ABCD3, ABHD12, ABHD6, ABL1, ABL2, ABRAXAS2, ACACB, ACAD11, ACAT1, ACER2, ACSL1, ACSL5, ACTN2, ACTN4, ACTR8, ACY1, ADAMDEC1, ADAMTS5, ADAP2, ADCY5, ADCY7, ADIPOQ, ADNP2, ADRA2A, ADRB1, ADSS1, ADTRP, AGER, AGK, AGPAT3, AIRE, AKAP1, AKAP5, AKT1, ALDH1A1, ALKBH1, ALOX15B, AMBRA1, ANGPTL8, ANKS1B, AP2B1, APC, APH1B, APLN, APOC2, APOE, AQP1, AQP3, ARAF, ARF6, ARHGAP6, ARHGEF7, ARK2C, ARL13B, ARL2, ARL6, ARRB1, ASB8, ATF2, ATG13, ATL3, ATMIN, ATOH7, ATP13A1, ATP13A2, ATP1A4, ATP2A2, ATP2B1, ATP2B3, ATP5F1D, ATP5MG, ATP5PF, ATP6V0A1, ATP6V0D1, ATP6V0E2, ATP6V1A, ATP6V1C2, ATP6V1F, ATP7A, ATP8B1, AUP1, AVPR2, AXIN1, B2M, B4GALT1, BAD, BAG4, BAP1, BARD1, BARX1, BARX2, BBS2, BBS4, BBS9, BCL6, BCL7C, BECN1, BEST1, BLK, BLNK, BMP4, BMP7, BMPR1A, BMPR2, BOK, BRCA2, BRSK1, BTC, BTLA, C1QTNF12, C2CD5, C3, C5AR1, CACNA1G, CACUL1, CALCB, CALHM1, CAPRIN1, CASK, CASP3, CASQ1, CASR, CCAR2, CCL15, CCL2, CCL21, CCL23, CCL5, CCNB1IP1, CCND1, CCNY, CCNYL1, CD36, CD40, CD70, CD74, CDC20, CDC27, CDCA8, CDHR2, CDK1, CDK17, CDK5RAP1, CEMIP, CENPX, CEP120, CEP295, CES3, CFAP69, CFAP97D1, CFH, CHAC1, CHKA, CHMP4B, CKLF, CLDN1, CLDN4, CLIC4, CLPSL2, CLU, CMPK2, CNOT6, CNOT7, CNR2, CNTN6, COBL, COL1A1, COPA, COQ5, COQ8A, CPEB3, CPSF3, CPT2, CRB2, CREB3L4, CRIPT, CRTC3, CRY2, CSF1R, CSF2RA, CSNK1D, CSNK1E, CSPG4, CST9, CSTF2, CTBP2, CTDNEP1, CTLA4, CTNNB1, CTNS, CTSC, CTSG, CXADR, CYC1, CYP27B1, CYRIB, CYTH1, DAB1, DAP, DAPK3, DAZ3, DCANP1, DCP1B, DCTN4, DCUN1D4, DDIT3, DDX11, DDX25, DEFA1B, DEFB4A, DEPDC5, DHX36, DHX9, DKK1, DLX2, DMD, DMP1, DMRT1, DNAAF4, DNAAF6, DNAH6, DNAJC2, DNHD1, DOCK2, DPF1, DRD4, DRD5, DSCC1, DTWD2, DUSP1, DYRK1A, DYRK1B, DZIP1, E2F3, E2F8, ECE1, ECHS1, ECM1, EDEM2, EDN3, EFNA1, EGLN1, EGR3, EHBP1, EHD3, EIF2A, EIF2B3, EIPR1, ELAPOR2, ELK3, ELOB, ELP4, EME2, ENDOD1, ENDOG, EPHA1, EPHA4, EPHB3, EPS8L1, ERBB4, ERCC1, ERCC3, ESCO1, ESF1, ESR1, EXOC7, EXOC8, EYA1, F2RL1, F3, FAAP20, FADS2, FAF2, FANCD2, FAP, FASLG, FASTKD2, FBXO10, FBXO4, FBXO41, FDPS, FER, FEZ1, FGF1, FGF21, FGF7, FGF9, FGFR4, FGG, FKBP1B, FMOD, FN1, FOXC1, FOXH1, FOXO4, FOXP3, FPR2, FTO, FXYD1, FZD6, GABRA6, GABRB1, GAL3ST1, GALNT17, GAS6, GBA1, GBP3, GDE1, GDF7, GEMIN4, GEN1, GGA1, GGT1, GHRH, GHRHR, GLI2, GLI3, GLRX, GLUL, GML, GNG10, GNL3, GOLPH3, GOT1L1, GPC1, GPD1L, GPER1, GPR137, GPR55, GPX4, GRHL3, GRIK2, GRIN2A, GRIN2C, GRM5, GSK3B, GSN, GTF2B, GTPBP2, GUCA2A, GYS2, H2AB1, H2AB3, H2AC12, H2AZ2, H2BC15, H3-3B, H3C3, H4C5, HABP4, HACD2, HAMP, HAVCR2, HCFC1, HLA-DQA2, HLA-DQB2, HLA-F, HMGB2, HMGCS2, HNF4A, HNRNPAB, HNRNPH3, HNRNPU, HOXB1, HRC, HSD17B12, HSP90AB1, HSPA1A, HTR1A, HTR2B, HTR3D, HYAL1, IER3IP1, IFI35, IFNA17, IFNA7, IFT140, IFT38, IHH, IL12B, IL18, IL1R1, IL2, IL21, IL22, IL27RA, IL2RG, IL3, IL31RA, IL33, IL4, IL4R, IL7, IL9R, ILF3, INHBA, INO80, INSR, IQANK1, IQGAP1, ITGA1, ITGA11, ITGB3, JADE1, JAK1, JMY, JUN, KANSL1L, KCNA1, KCNE4, KCNIP2, KCNJ1, KCNJ10, KCNJ8, KCNK2, KCTD2, KDM1A, KDR, KHSRP, KIF18A, KIF5B, KIF9, KISS1, KIT, KITLG, KLC3, KLRC1, KMT2B, KPNA2, KPNA4, KRTAP19-3, KRTAP4-16, KRTCAP2, LAMA3, LATS1, LATS2, LDB1, LETM1, LMOD2, LMX1B, LPAR1, LRRC8D, LRRK1, LTA, LTB4R, LYG2, LYN, MAFA, MAGOH, MAK, MAP1B, MAP2K1, MAP6, MAPK1, MAPK10, MAPT, MARS1, MBL2, MBNL3, MCC, MCM3AP, MCOLN2, MCRS1, MDFI, MEAF6, MEF2C, MEFV, METTL14, METTL3, MFAP4, MFN1, MFSD2A, MGARP, MGP, MGST1, MIEF2, MIF, MINK1, MKRN2, MMD, MMP10, MMS19, MORC4, MOV10, MPC1L, MPC2, MPG, MPRIP, MRPS2, MSTN, MT-CYB, MT1E, MT4, MTMR10, MTMR7, MTURN, MUL1, MVB12B, MYC, MYLK, MYO6, MYO7A, MYOD1, MYPN, MYRIP, MZB1, NAA15, NANOS2, NCAPD2, NCAPH, NCK1, NCK2, NCOR2, NCS1, NDUFAF4, NDUFAF6, NDUFS7, NECTIN2, NEK5, NEU1, NEURL1B, NFATC1, NFE2L1, NFKBIA, NFKBIB, NFYC, NGEF, NLE1, NLGN4X, NLRP12, NLRP6, NNAT, NOD2, NODAL, NOL9, NOTCH1, NOX4, NPHP1, NPHS1, NPM1, NPTX1, NR1H4, NR4A3, NRG1, NRIP1, NSG1, NSG2, NSMCE3, NTF4, NUCKS1, NUCLEOLIN, NUDT19, NUDT7, NUF2, NUP62, NUP88, NXF2, OBP2A, OPN5, OPRK1, OR10A3, OR10A4, OR13C5, OR2T8, OR4C13, OR51B5, OR5P2, OR5T2, OR5T3, OR6T1, OR9G4, OSR1, P2RY1, PAK3, PAK4, PAM, PANX1, PARD6B, PCGF2, PCK2, PCSK6, PDGFD, PDGFRA, PDK2, PDZD4, PELI2, PEX7, PGAM2, PGAP2, PGS1, PHF14, PHF23, PHKG1, PHOX2B, PIGO, PIGR, PIK3CA, PIK3CD, PIK3CG, PIK3R6, PIP5K1C, PIWIL1, PKD1, PKD2, PKM, PLA2G1B, PLA2G2A, PLA2G4A, PLA2G4B, PLAUR, PLEKHG5, PLET1, PLGLB2, PLK2, PLRG1, PLXNA1, PMFBP1, PNP, POLR2I, POMK, POU4F2, POU5F2, PPARG, PPFIA2, PPIH, PPP2CA, PPP2R5E, PPP3CA, PPP3CB, PPP3R2, PPP4R2, PRKACA, PRKCB, PRKCD, PRKD3, PRKG1, PRKN, PRMT2, PROCA1, PRODH, PROM2, PRPF6, PRUNE1, PSEN1, PSMA5, PSMB3, PSMB6, PTGS2, PTK2, PTPRN, PTPRO, PTPRR, PXDN, QKI, RAB11B, RAB20, RAB21, RAB35, RAB3A, RAB6A, RABGGTA, RAC1, RAD21, RAD21L1, RAD23B, RAD51C, RAF1, RAG1, RAMAC, RARS2, RASA1, RASIP1, RBM15B, RBP4, RBX1, RCAN1, RCC2, RDH10, RELN, REPS1, REST, RFT1, RGCC, RGS19, RHOA, RIMBP3C, RIMS1, RIOK2, RND2, RNF135, RNF144B, RNF34, RPGRIP1, RPH3AL, RPL13A, RPL5, RPL7A, RPN2, RPS12, RPS7, RRN3, RTN4, RUNX2, SAA1, SCAMP5, SCARB2, SCIN, SCN2A, SDC1, SDHA, SDR16C5, SEMA5A, SEMA6A, SEMA6D, SEMA7A, SENP2, SEPTIN14, SEPTIN4, SERPINA10, SERPINA12, SERPINB8, SERPINB9, SERPINE1, SERPINF1, SETDB1, SETMAR, SF3B1, SH3BP5L, SHMT1, SHROOM2, SIAH1, SIGLEC9, SIN3A, SIRT1, SIRT3, SIRT6, SIX1, SIX5, SKIL, SLC12A1, SLC12A6, SLC14A1, SLC15A3, SLC16A1, SLC17A1, SLC17A5, SLC17A8, SLC22A5, SLC24A5, SLC25A12, SLC25A22, SLC44A1, SLC44A4, SLC5A3, SLC5A5, SLC6A1, SLC7A1, SLC7A13, SLC8A3, SLC9A3, SLC9A8, SLCO5A1, SMAD2, SMAD4, SMAD7, SMAD9, SMARCA4, SMARCE1, SMPD3, SNAP25, SNAP29, SNAPIN, SNCA, SNCAIP, SNPH, SNTA1, SNX13, SNX17, SNX19, SNX2, SNX4, SNX6, SOD2, SOD3, SOHLH1, SOX8, SPAG17, SPARC, SPATA19, SPDYA, SPMIP10, SPN, SPP1, SPPL2C, SPTBN1, SRC, SRGAP2, SRP54, SRXN1, SSH3, ST14, ST3GAL4, STAR, STAT1, STAT6, STAU1, STK39, STMN3, STRN3, STT3B, STXBP3, STXBP4, SUDS3, SVIL, SWAP70, SYN1, SZT2, TAAR8, TAB1, TAF6, TAS2R1, TASL, TBC1D10A, TBC1D3, TBX5, TCF7L1, TENT5A, TEX2, TF, TFRC, TGFB1, TGFB2, TGFBR1, TH, THBS1, THBS3, THOC1, TIGAR, TMBIM6, TMEM150C, TMSB4X, TNFAIP8, TNFRSF10B, TNFRSF11A, TNFRSF14, TNFRSF1B, TNNC1, TNNT1, TOP6BL, TPTE, TRAF6, TRAPPC11, TREM2, TRIM60, TRMT13, TTLL1, TUBA1A, TUBA1C, TUBB4A, TUT1, UBA52, UBE2U, UCN, UGT2B4, UNC13C, UNC13D, USP14, USP29, VAMP2, VAV1, VCAM1, VEGFA, VEGFB, VIP, VPS11, VPS33A, VPS35, VPS4B, VSIG10L2, VTCN1, WASL, WDR36, WEE1, WEE2, WNK3, WNT10A, WNT11, WNT2B, WNT3A, WNT5A, WNT7A, WRAP53, WWP1, XBP1, XCL2, YBX1, YIPF5, YIPF7, YTHDF2, ZEB1, ZFAND2B, ZFP36, ZFP36L1, ZNF205, ZNF384, ZNF524, ZNF540, ZNF782, ZNFX1

Column: mmc5.xlsx-h_all_v2022_1_Hs_symbols-Unnamed_210
Genes (912): ABCC8, ABCD4, ABCF1, ABHD12B, ABL1, ACACB, ACE, ACHE, ACKR1, ACOT9, ACSL3, ACTC1, ACTL6A, ADAMTS6, ADAMTSL2, ADGRA2, ADHFE1, ADIPOQ, ADNP, ADORA1, ADRA1B, ADRA2A, ADRA2B, ADRB1, ADRB2, AGER, AGPAT4, AGT, AIP, AJUBA, AK3, AKAP5, AKR1C3, AKT3, ALDH9A1, ALOX5, ALX4, AMER1, AMIGO3, ANGPT1, ANGPTL3, ANK3, ANOS1, AP2A1, AP2B1, APC, APCS, APEX1, APOC3, APP, AQP4, AQP9, ARF6, ARHGDIA, ARHGEF1, ARHGEF16, ARHGEF6, ARID1A, ARL8A, ARNT, ARVCF, ASB6, ATF1, ATG9B, ATP11B, ATP1B1, ATP2A1, ATP2A3, ATP2B1, ATP2B4, ATP5F1E, ATP6V0C, ATP6V0E2, ATP6V1A, ATP7A, ATP8B3, AVPR1A, B2M, BAD, BAG3, BAG6, BBS4, BCL2, BCL6, BCL6B, BCL7B, BICDL1, BID, BMPER, BOLL, BORA, BPHL, BPNT2, BRAF, BRD4, BRINP1, BRPF1, BST1, BST2, BTBD1, BTBD18, BTNL8, BUB1, C15orf62, C1QA, C21orf91, C3AR1, CACNA1H, CACNA2D3, CACNG5, CADPS, CADPS2, CALR, CALY, CAPG, CAPN2, CAPRIN2, CASP8, CASQ2, CAV1, CBARP, CBFA2T3, CBLC, CCIN, CCL19, CCL22, CCL24, CCL8, CCNK, CCNYL1, CCR2, CD101, CD46, CD47, CD74, CD84, CDC23, CDC25A, CDC42, CDK18, CDKL1, CDKL4, CEP55, CFAP221, CHODL, CHPF2, CHST10, CHST11, CLDN19, CLEC16A, CLIC4, CLP1, CLTA, CNBD2, CNNM4, CNOT8, CNR2, CNTFR, COBL, COG8, COL1A1, COL1A2, COMP, COPB1, COPG2, COPRS, CORO1B, CORO7, CPT1A, CR1, CRACR2A, CREBBP, CRIM1, CRK, CRYAB, CRYBA1, CSF1, CSF2, CSF2RB, CSPP1, CTBP1, CTBS, CTC1, CTDNEP1, CTNNBL1, CTNND1, CTSA, CTSS, CTSW, CUTA, CXCL6, CYP1A1, CYP26B1, CYP3A4, CYP4A11, CYP7B1, DAB2, DAB2IP, DACT1, DAXX, DAZ2, DBN1, DCC, DCLRE1B, DCP2, DDO, DDR2, DDX11, DDX42, DDX56, DEFA1, DEFB124, DERL1, DHRS13, DIABLO, DIP2B, DLL4, DLX3, DMRTA1, DNAH8, DNAJB1, DNAJB9, DNAJC6, DNM2, DOCK3, DOT1L, DPP10, DRC3, DRD2, DRD5, DTX3L, DUSP3, DYNC1H1, DYRK2, DZIP1, EDN1, EDNRB, EEF1A1, EEF2, EFNA1, EGF, EGLN3, EGR2, EIF2B2, EIF3E, EIF4E, EIF4ENIF1, ELL3, ELN, ELOC, ELP5, EMP2, EMX1, ENG, ENO1, ENO4, ENPP3, EPHA3, EPHA5, EPHA8, EPS8, ERBIN, ERC1, ERCC2, EREG, ESR1, ESRRA, ESRRB, EVL, EXOSC3, EYA2, EZH2, F11R, F2RL2, F7, FAM161A, FAM161B, FANCE, FASTKD3, FBF1, FBXL14, FBXL7, FBXO7, FBXW8, FCGR1A, FES, FGD5, FGF10, FGF2, FGF8, FGR, FKBP4, FLNC, FMR1, FOXC1, FOXO3, FRAT1, FYN, GABRB2, GAP43, GBP1, GCLC, GCNT1, GDF2, GDF7, GDI2, GFRAL, GGT1, GHR, GHRHR, GHSR, GLE1, GLI3, GLIS1, GLRA1, GMDS, GMNN, GNAI1, GNB3, GOLGA7, GOPC, GOT1, GPAM, GPAT3, GPAT4, GPR35, GRB2, GREM1, GRIN2B, GRIN2D, GRK2, GRN, GSK3A, GSN, GSTA2, GTF2F1, GTF2H2, GUCA1A, GUCA2B, GUCY2D, H1-1, H2AC15, H2AC8, H2AX, H2BC12L, H2BC14, H2BC6, H3C6, H4C1, H4C12, HADH, HAP1, HAVCR2, HBS1L, HDGFL3, HECA, HES1, HGF, HGSNAT, HHEX, HIPK2, HLA-DQB1, HLA-DRA, HLA-G, HMGCR, HMGN1, HMOX1, HNRNPC, HNRNPK, HOXA2, HOXB2, HP, HPCA, HS3ST5, HSP90B1, HSPA5, HTR2C, HTR3C, HTR7, HYAL3, IFI6, IFIT1B, IFNA21, IFNA8, IFT140, IHO1, IL10, IL10RA, IL17A, IL17RD, IL1A, IL23A, IL2RA, IL2RG, IL34, IL36B, IL4, IL5, IL9, ILDR2, INCENP, IRGM, IRS1, ITGA2, ITPKB, JADE1, JAK2, JCHAIN, JMJD6, JPH2, KASH5, KAT2A, KBTBD8, KCNA2, KCNE2, KCNH4, KCNJ10, KCNJ11, KCNJ2, KCTD15, KCTD8, KDM6A, KIF13B, KIF18A, KIF1A, KIT, KLF3, KLHL11, KLRC2, KPNA1, KPNA5, KRT17, KRT38, KTN1, LAMA1, LAMA4, LCE3C, LCP1, LDLRAP1, LEP, LETMD1, LGALS9B, LHCGR, LIN7A, LNPEP, LPAR3, LPAR4, LPIN3, LRP2, LRRC8B, LRRK1, LRTM2, LTB4R2, LTF, LY96, MAG, MAK, MAP1LC3B2, MAP4, MAPK7, MAPK8IP1, MAPK8IP3, MAPT, MAS1, MAST1, MAVS, MBNL1, MCEE, MCM7, MDFI, MEAF6, MEF2C, MEGF10, MEIOC, MEN1, MET, METTL3, MFN1, MGMT, MICALL1, MICB, MIGA1, MITF, MKX, MLYCD, MMP11, MMP8, MOGAT2, MPST, MRPL15, MRPL45, MSH6, MSL3B, MT-ND1, MT1F, MTBP, MTDH, MTERF3, MTERF4, MTHFD1L, MTIF2, MTMR4, MTMR8, MTOR, MTREX, MUC6, MUS81, MVK, MXD3, MYADM, MYO1A, MYO1B, MYO7B, MYO9B, MYOD1, MYOG, NAA10, NAALADL2, NANOS1, NCOR1, NDEL1, NDUFA12, NEFL, NF1, NFATC2, NFKB1, NFKBIE, NGF, NHLRC1, NKX2-1, NLGN4Y, NLRP12, NMT1, NNMT, NOC3L, NOL9, NOTCH1, NOX1, NPVF, NR1H4, NR4A1, NREP, NRG2, NRP2, NTF4, NTN1, NTRK1, NTSR1, NUB1, NUDCD2, NUDT13, NUMA1, NUP98, NUPR1, ODAM, ONECUT3, OPN3, OPRL1, OPRM1, OR10A4, OR10AG1, OR10D3, OR13C8, OR2T3, OR2T34, OR4C12, OR4D5, OR5T2, OR8D4, OR8H1, OS9, OSBP, OTOF, OVOL2, P2RY12, P2RY4, PAK6, PANK2, PARK7, PAXIP1, PCSK1, PDE4B, PDGFB, PDGFD, PDGFRB, PDK3, PEDS1, PELI1, PEX13, PGBD5, PGP, PHKG2, PHLDB2, PIEZO1, PIK3C2A, PIK3CA, PIK3CB, PIP4K2A, PITPNM1, PKD1L1, PKD2, PKD2L1, PLA2G5, PLCG1, PLG, PLGLB1, PLK4, PLXNA2, PNP, POLN, POLR2J, POLR3H, POU5F2, PPFIA1, PPP1R10, PPP1R14A, PPP2R5D, PPP3CB, PPP5C, PRAME, PRDX5, PRKAG1, PRKAR1A, PRKCA, PRKCD, PRKCG, PRKG2, PRKN, PRKRA, PRMT7, PRNP, PROM1, PSEN1, PSEN2, PSMB11, PSMD10, PSME2, PTAFR, PTK2, PTPN1, PTPN11, PTPRK, PTPRN, PTPRS, PXDN, QTRT1, RAB12, RAB1A, RAB21, RAB27A, RAB39A, RAB3A, RAB5B, RAB8A, RABGGTB, RAC2, RAC3, RAD21, RAD51B, RAG2, RAN, RARA, RARG, RASA2, RASIP1, RASSF5, RB1, RB1CC1, RBM11, RBX1, RCC1, RCN3, RECK, RECQL5, RELN, REN, RFLNB, RHOA, RHOQ, RHOXF1, RIMS2, RIMS3, RMC1, RMDN1, RNF215, RNF8, ROMO1, ROR2, RP2, RPF2, RPL10, RPL13, RPL34, RPL7L1, RPP25L, RPS11, RPS3, RPSA, RPTOR, RTN4IP1, S100A4, SAFB2, SBDS, SBF1, SCAMP1, SCAND3, SCN3B, SCYL2, SDHB, SELENOT, SEMA4C, SEMA5A, SEMA6A, SEMA7A, SERPINB2, SERPINB4, SERPINB9, SERPINC1, SESN2, SFR1, SFTPD, SGPP1, SH2D1A, SH3KBP1, SHANK1, SHH, SHMT2, SHPK, SHROOM2, SHROOM3, SIAH2, SIK1, SIRT1, SIRT5, SIX3, SIX4, SLC10A3, SLC11A2, SLC12A2, SLC15A1, SLC16A2, SLC17A8, SLC18A1, SLC22A13, SLC2A4, SLC2A8, SLC34A1, SLC35A1, SLC35B2, SLC35F6, SLC67A1, SLC6A1, SLC6A4, SLC7A2, SLC7A5, SLC9A4, SLC9A5, SLC9B1, SLF1, SLF2, SMAD3, SMAD5, SMAD7, SMARCA4, SMARCB1, SMO, SMPD1, SNAI2, SNCA, SOCS2, SOD1, SORL1, SOS1, SOX9, SPACDR, SPDYE3, SPEF1, SPINK1, SPRY4, SPTBN2, SPTLC2, SRI, SRRT, ST3GAL3, STAP1, STAT3, STK11, STK39, STMN1, STN1, STX4, STXBP5L, SYK, SYNE1, SYNGR3, SYNM, SYT1, SYVN1, TACR3, TACSTD2, TADA2B, TAF7, TAF8, TARS3, TAS1R3, TAX1BP3, TBATA, TBC1D3H, TBC1D4, TBL1XR1, TBX21, TCF7L2, TCL1A, TCP1, TDRD6, TENT5C, TERT, TET3, TFCP2L1, TFR2, TGFB1, TGFB2, TGFB3, TGFBR2, THBS3, THBS4, THRAP3, TIA1, TIPARP, TMBIM1, TMBIM4, TMEM119, TMEM38B, TMEM71, TNFRSF10A, TNFSF11, TNNI1, TNNT2, TNRC6C, TOX, TP53, TP63, TPRN, TPTE, TRABD2A, TRAF2, TRAPPC5, TREM2, TRIM34, TRIM35, TRIM43, TRMT10B, TRMT112, TSC1, TSPAN33, TTN, TUBB8B, TWIST1, TYSND1, UBA52, UBASH3B, UBE2N, UBQLN2, UBR1, UCK2, UCP2, UFL1, UGGT2, UGT2B7, UIMC1, ULK2, UNC13A, UNC5CL, USP14, USP36, UVSSA, VAPA, VARS2, VIT, VPS11, VPS18, VSTM4, VTN, WAPL, WAS, WASHC4, WDR35, WFS1, WHRN, WNK2, WNT3A, WNT4, WNT5B, WNT7A, WNT7B, WNT9B, XIAP, YES1, ZBP1, ZBTB16, ZC3H12A, ZDHHC17, ZDHHC21, ZFP36, ZFP90, ZFPM2, ZHX2, ZIC3, ZNF304, ZNF675, ZNF784, ZPR1

Column: mmc5.xlsx-h_all_v2022_1_Hs_symbols-Unnamed_211
Genes (912): ABCA12, ABCA3, ABCC8, ABHD1, ABHD17C, ABITRAM, ABL1, ABO, ACAT2, ACE2, ACHE, ACIN1, ACSL4, ACSM2A, ACTB, ACTL9, ACVR1C, ADAM17, ADAMTS7, ADHFE1, ADM, ADNP, ADORA2A, ADRA2C, ADRB1, ADRB3, AFDN, AGT, AGTPBP1, AHR, AICDA, AKAP12, AKT1, ALDOA, ALK, ANAPC2, ANKRD1, ANPEP, ANXA1, ANXA4, ANXA8, AP3B1, AP3M1, APOA1, APOC1, AQP2, AQP5, ARFIP2, ARHGAP35, ARHGDIB, ARHGEF10, ARID1A, ARID1B, ARID4A, ARIH1, ARL13B, ARMC12, ARRB2, ARSB, ARVCF, ARX, ASAP1, ASB18, ATAD5, ATF3, ATF4, ATM, ATP13A2, ATP2A1, ATP2A2, ATP2B1, ATP2B4, ATP4A, ATP6V0C, ATP8B4, BABAM2, BACH2, BAG2, BAG6, BANP, BARD1, BBS4, BCL2, BCL9L, BCOR, BCR, BECN1, BEST4, BHLHA15, BMAL1, BMP15, BMP2, BMP6, BMP7, BRAF, BRCA1, BRS3, BST2, BYSL, C3, CABP4, CACNA1G, CACNG4, CADM1, CADM2, CALR, CAMK2B, CAMK4, CAMSAP2, CARD10, CARD8, CARTPT, CASP3, CASP9, CAST, CBL, CCDC12, CCDC124, CCL19, CCL2, CCL21, CCL23, CCL25, CCND3, CCNY, CCNYL1, CCT8L2, CD101, CD177, CD200, CD2AP, CD300LF, CD3E, CD40LG, CD81, CDC25B, CDC42, CDC42SE1, CDCA2, CDCA8, CDH1, CDHR5, CDK5R1, CDK5RAP3, CEACAM1, CENPQ, CHPT1, CLEC7A, CLINT1, CLN3, CNR1, CNTN1, COA6, COCH, COG5, COL20A1, COL6A3, COXFA4L2, CPSF7, CPT1B, CPXM1, CRH, CRIP1, CRK, CRMP1, CRTAM, CRYBA2, CSF1R, CSF3, CSNK2A1, CTNNA1, CTNNBIP1, CTSB, CTSH, CTTN, CUL3, CUX2, CWC22, CX3CR1, CXCL12, CXCL6, CXCR6, CYB561, CYBA, CYP11A1, CYP3A5, DAG1, DAPK1, DAZ1, DCPS, DCSTAMP, DCT, DDC, DDI2, DDX1, DDX4, DEFA3, DGKI, DGKZ, DHFR, DISC1, DLX1, DLX5, DMBT1, DNAH9, DNAJC19, DNM2, DOCK7, DOCK8, DPP6, DR1, DRAXIN, DRD1, DSCC1, DSPP, DUSP1, DUSP21, DUSP23, DUSP6, DYNC2I2, DYNLT2B, DYNLT3, ECT2, EDN2, EDN3, EEF1A1, EEF1A2, EEF2, EFNA1, EFNA5, EGF, EGFR, EGR2, EHD3, EIF2AK1, EIF2AK4, EIF2B5, EIF4EBP1, ELAPOR1, ELOB, ELOVL2, EML1, EN1, ENG, ENO1, ENO2, ENTPD7, EPB41L5, EPHA10, EPHA2, EPHA4, EPHA7, EPHB1, ERAP1, ERBB2, ERCC6L, ERCC6L2, ERRFI1, ESRRB, ESYT2, EXOSC3, EXOSC7, EZH2, F10, F11R, F2RL1, FAIM2, FANCA, FASLG, FBP1, FBXO22, FBXO28, FCGR2B, FGA, FGF12, FGF13, FGF17, FGF18, FGF3, FGF9, FHIT, FKRP, FLVCR1, FMN1, FMO1, FN1, FOXA1, FOXE3, FOXO1, FRAT1, FRG1, FRMD7, FSHB, FZD9, GABRB3, GAL, GALNT9, GALR1, GAMT, GAPDH, GATA3, GBP2, GCNT2, GDF5, GDF7, GDPD1, GGA3, GGT7, GH1, GHRL, GHSR, GINS3, GINS4, GIT1, GIT2, GJA1, GLG1, GLI2, GLRA1, GLRA2, GMPR, GNG5, GOLT1A, GOT2, GP1BA, GPAA1, GPAT4, GPR3, GPR34, GREM1, GRIA1, GRIN1, GRIN2D, GRK3, GTF2F2, GTF2H1, GUCA1B, H2BC14, H2BC15, H2BC7, H2BC9, H3C11, H4C4, H4C6, H6PD, HAS1, HCLS1, HCN3, HELLS, HES2, HEY2, HEYL, HIF1A, HIPK2, HJV, HLA-DQB2, HLA-DRB1, HLX, HMGN2, HMOX1, HNF1A, HNRNPA1L2, HNRNPD, HNRNPL, HOMER1, HOXA1, HOXA13, HOXB3, HPGD, HPRT1, HRAS, HSF1, HSFY2, HSPA8, HSPA9, HSPD1, HSPG2, HTR1B, HTR2A, HTR2C, HTRA2, HUS1B, ICA1, IFNA10, IFNB1, IFNG, IFT20, IGF1R, IGFBP3, IL10, IL10RB, IL13, IL18, IL1A, IL1B, IL2RG, IL33, IL4R, IL6, IL6R, ILK, IMMP2L, INPP5E, INS, INSIG2, INSM1, IQGAP1, IREB2, IRS2, ISLR2, IST1, ITCH, ITGA10, ITGA2B, ITGAV, ITGB1, ITGB3BP, JAK1, JAK3, KANK1, KAT2A, KAT2B, KCNA3, KCNH3, KCNJ11, KCNJ12, KCNQ1, KCTD6, KDM8, KDR, KIAA0319, KIAA1614, KIF17, KLC1, KLF4, KLF7, KLHDC2, KLK2, KLK5, KLRC3, KMT2A, KMT5B, KMT5C, KNCN, KPNA2, KRT37, LAMA5, LAMP1, LAMTOR4, LARP4, LEP, LEPROTL1, LIF, LIMA1, LMBR1L, LMX1A, LOC102723407, LPIN3, LRBA, LRP4, LRP5, LRRC24, LRRC4C, LRSAM1, LSM2, LTF, LYRM7, MAGI2, MAP3K13, MAP3K20, MAP3K5, MAP3K7, MAP9, MAPK1, MAPK14, MAPK8, MARF1, MBL2, MBP, MC2R, MC5R, MCOLN2, MCU, MDK, MECP2, MED30, MEF2C, MEN1, METTL3, MFAP2, MFHAS1, MFSD2A, MFSD2B, MGAT2, MIF, MMP12, MMP2, MMP9, MMRN2, MORC2, MOSPD2, MPDU1, MRPL43, MRTO4, MSL1, MT-ND2, MT1G, MTHFD2L, MX1, MYLK3, MYO10, MYO1C, MYO1F, MYOCD, MYPN, NAA50, NABP1, NANOS3, NCKAP1L, NCOA7, NCSTN, NDEL1, NDUFA11, NEDD4L, NEIL1, NFASC, NFATC3, NFE2L2, NFKBIL1, NHLRC3, NLGN2, NOB1, NOP58, NOS1, NOTCH2, NOX5, NPC1, NPEPPS, NPM1, NPS, NPSR1, NR1D2, NR1H4, NR2E1, NR4A3, NRGN, NRL, NRP1, NRXN1, NSD2, NT5C1A, NT5E, NTRK2, NUCKS1, NUMA1, NUP155, NUP62, NUPR2, OAZ3, OCIAD2, ODAD4, ODF2, OGDHL, OPN1MW, OPRM1, OR10R2, OR13C3, OR52L1, OR56A4, OR5F1, OR5J2, OR6C6, OR6Q1, OR8K3, OSM, OXA1L, P2RX1, P2RY1, P2RY6, PACS1, PAG1, PAK2, PAK5, PALS1, PARD6A, PATL2, PCBP4, PDC, PDE3B, PDE4B, PDGFB, PDK4, PDPK1, PDS5A, PEX19, PGLYRP1, PHYH, PIERCE2, PIGT, PIGY, PIK3CA, PIK3CD, PIK3R6, PINX1, PKD1, PLA2G1B, PLA2G6, PLCG2, PLCL1, PLD3, PLEKHG2, PLEKHM2, PLK1, PLOD2, PLXNB1, PLXNB2, PM20D1, PNN, POLB, POLR2K, PON1, PPM1N, PPP2R1A, PPP2R5E, PPP4R3B, PPP6C, PPT2, PRKAA1, PRKAG2, PRKCA, PRKCE, PRKCSH, PRKD2, PRKG2, PRMT2, PSEN1, PSMA8, PSMC3IP, PSMD12, PSPH, PTGDS, PTGES3, PTH, PTK2B, PTPN2, PTPN23, PTPRB, PTPRC, PTX3, PVR, QKI, RAB11A, RAB13, RAB27B, RAB5A, RAB8A, RABL6, RAC3, RAD23A, RAD51C, RAD51D, RAF1, RALGPS2, RAN, RANBP1, RANBP10, RARA, RARRES2, RASGRF1, RASGRP1, RB1, RBMXL3, RC3H1, REEP1, REG3G, RELB, RETREG3, RFPL1, RGN, RHOA, RHOB, RICTOR, RIMBP3C, RNF111, RNF125, RNF141, RNF150, RNF168, RNF19A, RNF25, RNF5, RPL11, RPL41, RPS16, RPS4Y2, RRP7A, RTN4, RUNX2, RUVBL1, SAMD8, SARM1, SBDS, SCYL1, SDHC, SDR9C7, SEC16B, SEC23A, SELENON, SEM1, SEMA3B, SEMA3D, SERPINB10, SERPINB3, SERPINB5, SERPIND1, SERPINF1, SERPINF2, SFRP1, SH3BP5, SH3YL1, SHARPIN, SHISA6, SHLD1, SIRPA, SIRT1, SIRT2, SIRT4, SIRT7, SKI, SLC10A1, SLC12A3, SLC15A2, SLC18A2, SLC19A1, SLC23A1, SLC25A31, SLC25A4, SLC29A2, SLC2A1, SLC38A1, SLC38A7, SLC39A10, SLC39A14, SLC47A2, SLC4A4, SLC5A12, SLC5A6, SLC6A1, SLC6A2, SLC8A1, SLCO4C1, SLITRK3, SLITRK6, SMAD2, SMAD4, SMAD6, SMARCA2, SMARCD3, SMURF2, SNCA, SNN, SNPH, SNX30, SOCS5, SOD1, SOD3, SOS1, SOS2, SOX15, SOX6, SPAG9, SPATA19, SPDYE2, SPHK1, SPINK1, SPINK7, SPRR2F, SRD5A1, SREBF1, SRF, SRP68, SRRM2, SSTR2, ST6GAL2, ST8SIA1, STAC3, STAT3, STIL, STK35, STRA8, STT3B, STXBP3, STXBP4, SUMO1, SUN1, SUV39H1, SWAP70, SYCE3, SYDE1, SYNC, SYNGR2, SYT17, SYT5, SYT6, SYTL4, TAF3, TAF9, TARDBP, TBC1D5, TBCCD1, TBL1X, TBL1XR1, TBX18, TCIRG1, TEAD1, TECR, TERT, TESPA1, TFAP2A, TFRC, TGFB2, TGFBI, TGFBR1, TGFBR3, TH, THBS2, THEMIS, THY1, TIAL1, TIMM21, TIMM8A, TIPARP, TLR9, TM6SF2, TMBIM6, TMEFF1, TMEM106B, TMEM186, TMEM8B, TMOD4, TNC, TNF, TNFRSF11B, TNFSF11, TNKS, TNNI3, TNNT3, TNPO1, TRAF6, TRAF7, TRAPPC8, TREM2, TRIM45, TRIM56, TRIP11, TSC1, TSKU, TTC36, TTLL5, TUBA1A, TUBB8B, TUT7, UBE2V1, UBE3A, UBQLN1, UBQLN2, UCP2, UGT1A7, UGT2B10, UIMC1, UMOD, UMPS, UNC13A, UNCX, USP22, USP29, VAMP4, VAV1, VEGFD, VGF, VPS11, VPS37D, VPS4B, VSIG4, WAC, WFS1, WNT1, WNT11, WNT3A, WNT4, WRN, WWC2, XDH, XIAP, XKR6, XKR8, YTHDF3, YWHAE, ZBTB1, ZBTB16, ZC3H12A, ZDHHC21, ZFP36L1, ZFP36L2, ZFPM2, ZFYVE26, ZKSCAN3, ZMIZ2, ZNF146, ZNF563, ZNF785, ZNF827
